Source: Rummagene, which extracts columns of genes from supplementary tables. Genes are given as human symbols even where the study used another organism, and not in the table's order.

Genes (18): CASQ2 EXOG SCN5A NFIA KLF12 IGFBP3 TBX20 TBX3 SIPA1L1 CRIM1 DKK1 CDKN1A SETBP1 GOSR2 TBX5 SCN10A VTI1A PRKCA
Column: nihms247823.nxml--Nearest_Gene
Caption: and Supplementary Figure 1. The loci associated with QRS interval duration are detailed in **Table 1**  Significant loci at P<5×10−08 in combined GWAS and candidate SNP meta-analysisSCN10ASCN10A/SCN5ASCN5A/EXOGSCN5AEXOGCDKN1AC6orf204/SLC35F1/PLN/BRD7P3NFIAHAND1/SAP30LTBX20SIPA1L1TBX5TBX3VTI1ASETBP1HEATR5B/STRNTKT/PRKCD/CACNA1DCRIM1C1orf185/RNF11/CDKN2C/FAF1PRKCAIGFBP3CASQ2KLF12LRIG1/SLC25A26DKK1GOSR2

Paper: PMC3338195
